Paper: PMC6963675
Gene lists read by software from the paper's tables and supplementary files (Rummagene). Names were converted to human gene symbols, whatever the organism studied; row order is not kept.

Column: diagnostics-09-00166.nxml--Unnamed_0
Caption: index calculations resulted in the reported area under receiver operating characteristic (ROC) curve (AUROC) (**Table 4**)  Assay area under the ROC curve (AUROC) comparisons of MEA and MBA for bladder cancer diagnostic biomarkersMMP9IL8VEGFSDC1ANGPA1CA9MMP10A1ATAPOECombined
Genes (10): ANG, APOE, CA9, CXCL8, MMP10, MMP9, SDC1, SERPINA1, SERPINE1, VEGFA

Column: diagnostics-09-00166.nxml--Biomarker
Genes (10): ANG, APOE, CA9, CXCL8, MMP10, MMP9, PAGR1, SDC1, SERPINA1, VEGFA
